Gene lists read by software from the paper's tables and supplementary files (Rummagene). Names were converted to human gene symbols, whatever the organism studied; row order is not kept.

Genes (43): ANAPC4, BSN, CRB2, CYB561D1, DMRTA1, DNAJC1, DNMT3B, DOCK3, DPP10, DPYD, EDEM3, EFNA5, FHIP1A, GADD45G, GALNT16, GLCCI1, HTR4, HTT, ILF3, LINGO1, LMNB1, MON1A, OVOL1, PMFBP1, PNO1, PRDM16, PRPF31, PRRC2A, PTPRT, PURG, RBM6, RP1, TANK, TEX29, TSNARE1, TTBK1, VWC2L, WDR64, XK, ZBTB46, ZFP57, ZNF646, ZNF804A
Column: SupplementaryFile1.pdf-1-RN7SL7P

Genes (45): ADH1B, BMAL1, CADM2, COX6A1, DNMBP, DRD2, DYNLL1, E2F4, EXOC4, FRMD5, GATB, KCNC4, KCNJ3, LRFN2, MEF2C, MLLT10, MNT, NEGR1, NEO1, NSG2, NTM, PACS1, PCCA, PCDHB5, PDE4D, POT1, PPP2R2D, PRMT7, PRPF31, PTCH1, RERE, RFX8, SEMA6D, SNX32, SORT1, SPAG16, SPMIP2, SYPL2, TMEM52, TNPO1, TSNARE1, UBOX5, ZBTB20, ZNF638, ZNF800
Column: SupplementaryFile1.pdf-2-DPYD

Genes (42): ADGRB1, AKAP10, AMBP, AUTS2, B9D1, BMAL1, CABCOCO1, CACNA1I, CCDC18, CDH4, CTNNA3, DAG1, DENND1A, DNAJC1, DNMBP, DNMT3B, DOC2A, EDEM3, EXOC4, H4C5, HTR4, MDGA1, MEF2C, NEGR1, PKD1L3, PMFBP1, PRPF31, PRR20A, PTCH1, RBM6, REDIC1, RP1, SEMA6D, SORT1, SPAG16, SYPL2, TCF4, VARS1, VWC2L, XK, ZNF664, ZNF800
Column: SupplementaryFile1.pdf-3-ALDH1A2

Paper: PMC11682963
